Paper: PMC12592463
Source: Rummagene, which extracts columns of genes from supplementary tables. Genes are given as human symbols even where the study used another organism, and not in the table's order.

Column: 41598_2025_Article_22609.nxml-Table_2-Genes
Genes (7): SLC40A1 FTL TFR2 TF HAMP FTH1 TFRC
